Source: Rummagene, which extracts columns of genes from supplementary tables. Genes are given as human symbols even where the study used another organism, and not in the table's order.

Genes (5): ATP5PF, F2, F3, F5, F7
Column: srep37929.nxml--Farm
Caption: dominant fungal phyla also varied significantly in swine houses both within and between seasons (**Table 3**)  The relative abundance of fungal phyla (mean ± SD) detected in indoor air of swine houses both within and between seasonsF1F2F3F4F5F6F7P-value2

Paper: PMC5124938
